Paper: PMC1820750
Gene lists read by software from the paper's tables and supplementary files (Rummagene). Names were converted to human gene symbols, whatever the organism studied; row order is not kept.

Column: 109_2006_Article_122.nxml--Symbol
Caption: in Fig. 1a–f. Several of these genes were validated by quantitative TaqMan PCR (Table **2**)  Partial cardiac gene expression profile of human DCMi (further data at http://www.ncbi.nlm.nih.gov/projects/geo/ and in Supplementary Table 1)APNaCXCL14TDGF1PDGFASOS1TMSB10INSREGFRPIK3R1LAMA4LMO4HSPG2SOX9LIFRTNXBTGFBR3EIF4EBP1SLIT2IGFBP5CYR61aTHBS1STAT1ANKRD1ITGB1BDNFMATR3JAK2SLC16A1HBEFGCD47FGF2SORT1EPHA4STX16NESPDGFCPTK2PTPN11GOSR2NFAT4aBIRC4HSXIAPA1PPP2R1BSMARCA2MID1PARVALPLLAMA2GSK3BPPP2R2ASYNCRIPUPF3AADIPOR1TFPISNX1SNX2RBBP4FBXO32VPS33ANFAT1aNFAT3aJAK1SP3FRAP1STX6PRELPRALBFGF13TGFBR1FTSAKT1PPP2CA
Genes (70): ADIPOR1, AKT1, AKTIP, ANKRD1, ANPEP, BDNF, CCN1, CD47, CRIPTO, CXCL14, EGFR, EIF4EBP1, EPHA4, FBXO32, FGF13, FGF2, GOSR2, GSK3B, HSPG2, IGFBP5, INSR, ITGB1, JAK1, JAK2, LAMA2, LAMA4, LIFR, LMO4, LPL, MATR3, MID1, MTOR, NES, NFATC2, NFATC3, NFATC4, PARVA, PDGFA, PDGFC, PIK3R1, PPP2CA, PPP2R1B, PPP2R2A, PRELP, PTK2, PTPN11, RALB, RBBP4, SLC16A1, SLIT2, SMARCA2, SNX1, SNX2, SORT1, SOS1, SOX9, SP3, STAT1, STX16, STX6, SYNCRIP, TFPI, TGFBR1, TGFBR3, THBS1, TMSB10, TNXB, UPF3A, VPS33A, XIAP
